Paper: PMC7442827
Source: Rummagene, which extracts columns of genes from supplementary tables. Genes are given as human symbols even where the study used another organism, and not in the table's order.

Column: 41419_2020_2844_MOESM5_ESM.docx-0-Primers
Caption: Primers used for real-time PCR and sequences used for siRNA were listed in Table **S1**  Supplemental Table 1
Genes (13): FOXO1, H6PD, IGFBP1, LDHA, PDK1, PDK2, PDK3, PDK4, PRKAA1, PRKAA2, PRL, RPL7, SLC2A1
